Paper: PMC11808749
Gene lists read by software from the paper's tables and supplementary files (Rummagene). Names were converted to human gene symbols, whatever the organism studied; row order is not kept.

Column: CAM4-14-e70670.nxml-TABLE_2-Type
Genes (13): SFTPA1 RAB40C RRM2 ADAR LIPG NTRK1 NLRC3 JAK1 FGFR4 SIRPG CDK1 TTN GPRC5A
